Paper: PMC12140039
Gene lists read by software from the paper's tables and supplementary files (Rummagene). Names were converted to human gene symbols, whatever the organism studied; row order is not kept.

Column: mmc1.xlsx-gwas-association-downloaded_202-UPSTREAM_GENE_ID
Genes (271): ZNF841, PDE2A, IL17D, PICALM, TBC1D21, GIP, NEK7, HGFAC, MAPK3, OLFM4, GRIA1, TYR, VPS37B, IP6K3, BCL11B, MICA, FBXL16, ALMS1, SQOR, CA10, THSD7A, VPS8, KCNB2, MAP1LC3BP1, SPATA16, ZNF865, CD200R1L, LRFN5, NKX1-1, RABGAP1, MAU2, TAFA4, IMMP2L, GABBR1, EPHA7, ASCC3, RGS7BP, ADRA2C, FBXO21, BTN3A2, DMAC1, RBM4B, FAM184B, COL16A1, ABCA13, NPS, CTNNA1, UNC79, EYA2, RUNX1T1, CAPZA2, IFT57, POMGNT2, CNOT1, LOXL1, LMBR1L, H3C4, CSMD3, IRX1, BTBD9, TACR2, RBX1, SULT1A1, PCYT1B, IPO7, C16orf78, LMOD1, BRINP1, PRKCI, RNF130, MDGA1, SEMA3F, PER2, STX6, ZNF784, SORL1, CADM2, MLN, PLCL1, MMRN1, MEX3C, FOXP2, CTDSP2, ASB1, SDK2, DUSP6, HSD17B6, SPATA19, LRGUK, DMXL2, SYCE1L, MET, TLR4, UBXN1, SLC3A2, BEGAIN, CAVIN3, HAPSTR1, CRABP1, GPAT4, RBFOX1, KCTD16, MVK, PTPN11, SDR9C7, APOE, PML, PDE1C, ATP6V1G3, HLA-DRB1, TRA2A, TMPRSS2, LRFN2, FBXL4, GNPDA2, IHO1, ARAP3, H2AC8, TDRD15, OR2B2, TCP11, SORCS1, STK31, GPRC5B, PPP3CA, POM121L2, ZFP57, AUTS2, MYT1L, C17orf58, FCN1, CD276, HTR4, DNAJB9, TMEM33, ARHGAP21, BNC2, SMIM30, LHX9, WDR90, TEX15, HCN4, AKAP6, PDZK1IP1, PCDH1, PNN, PCDH10, PYCR3, PEG10, NAT10, LOC124902436, UBA7, ZFP82, PELI1, PDZRN4, BLM, IQCF3, HLA-G, ACBD4, VWC2L, MCHR1, RDH16, ADRB1, SLC35B4, ELAVL2, IQCM, ZNF322, MDGA2, CCDC175, H2AC6, PHF2, IFT54, FASTKD2, KANSL1L, DUSP29, CSMD1, PRR3, GMPS, SALL1, LRPPRC, SIM1, COL1A2, PCDH9, ATP23, PLEKHA7, HMGA2, PKDCC, ABRA, OXER1, PPID, NPTXR, SEC11C, EBF2, BANK1, ZBTB26, LZTS1, FREY1, DENND1B, SND1, OR4N5, ABHD17C, PDK1, H2BC9, TGS1, SLC25A17, PHC2, JCAD, RBSN, LECT2, FNBP4, HEXIM2, TMEM41B, PKD2L1, UBE2W, EFNA5, OR4K17, KLHDC4, EGR2, MANEA, USP7, ASXL3, GZMM, TPH1, IPO11, GNAI2, CACNA2D2, MTF2, LCORL, GPX5, ZBTB9, ZNF407, ADARB1, H4C8, DOCK1, POFUT1, SLC16A7, NCR3, GRM5, CIMIP1, B3GLCT, CABLES2, SNRPC, SLC39A8, TACR1, LSAMP, SERPING1, CCDC68, SLC13A5, CTTNBP2, CHD7, C20orf203, PRKG2, XPO4, FBXO33, TRMT61A, TTC39C, VPS54, KCNIP4, CCDC178, APLNR, ABHD5, STAU2, MACIR, MTCH2, MAIP1, HNF4G, P2RY1, GPRIN3, GSDMD, ZNF174, NUDCD3

Column: mmc1.xlsx-gwas-association-downloaded_202-SNP_GENE_IDS
Genes (643): LAMB2, NEK7, HS6ST3, NOS1, SLC35F3, R3HDM2, TRAIP, SND1, KCNIP4, MAML1, CADM2, SNRPC, STK31, KIF5A, CD200R1L, TMEM64, RFX3, ZC3H7B, ZFHX4, FHIT, PCDH15, ARNT2, EPN1, WDPCP, PIK3C2A, MED12L, MLLT10, SLC27A6, AGAP2, MAP3K13, MPHOSPH9, NLRP4, ARAP2, UGP2, HLA-B, FRY, PHF2, GNAO1, FAM81A, GIP, KCNG2, IGSF1, RNF123, VPS35L, STAT6, PRDM15, CCDC62, UBR5, DAB1, QKI, STK24, TLL2, HIP1R, BLTP3A, SUPT20H, ELP4, CCDC175, GRM7, MYO16, SETBP1, DUSP6, MGST1, EDARADD, ZAP70, ELF2, LPP, TEAD3, METAP1, KAT6B, IGF2BP1, NOL4, KIF26B, TCF4, DUSP29, CDK4, TAOK2, NRF1, SPRY4, HHLA2, RBM14-RBM4, TMEM161B, IGSF9B, EYA2, CCND3, MTA3, TTC39C, SFMBT2, MYO1A, MAP3K9, U2AF2, IQSEC3, SSR1, MROH6, SLC39A8, THSD7B, NPIPB8, UHRF1, OLFM4, JMJD1C, TYR, SLC27A5, SPATS2L, PCSK2, BPTF, ALPK1, PLCD3, FOXP1, TANC2, EYS, CCDC71, DOK6, UBE3B, POLA1, CACNA2D2, CTDSP2, FYN, FAM120B, GHR, IGF1R, HAPSTR1, MVK, NTM, RC3H1, DPCD, GLI1, PAFAH1B1, IFT54, BLTP1, ZNF346, UBE2Z, FAM185A, LHFPL6, ZNF521, UNC5D, OR14J1, KLF15, BEND7, MYO1H, ASPSCR1, PRKN, HDX, RPRD2, FGF14, SYN3, PPP1R10, PELI3, CAMTA1, GABRB2, TSPAN5, PDCD11, GSDMD, IPO7, PRKAR2B, SLC22A6, ZMYND8, IFT88, CSMD3, FHIP1A, CD40, DNAH10, PITPNB, CAB39L, IFT57, TET2, PPP1R9A, TRIM10, TRPC7, IL5RA, GPC5, OR9Q1, SORCS1, BTBD9, VWC2L, PKP4, IL1RAP, MAN1A2, METTL16, MOG, CSMD1, PSMC3, UNC79, MEGF11, ASTN2, CNNM2, SUN1, TRIM15, FOXP2, YPEL1, OR5V1, TCF7L2, MAPKAPK3, LIN28B, MARK3, SHANK1, METAP1D, FANCI, KAT2B, ATP2B2, PPP1R18, UQCC2, PLEKHA7, DNAI4, NFE2L2, PPP1R3A, MSRA, RUNX1T1, HCK, SGCZ, DCDC1, ADARB1, SYCE1L, ITPR3, ACO2, C2CD2, TOMM40, LDB2, CPLX2, EFNA5, ARHGAP15, TEX10, C1GALT1, TRMT61A, TOX3, HRH1, ARHGEF7, ZFAND3, MARCHF7, WDR90, RGS16, ADGRA1, IQCK, H2BC4, PIGQ, DNM1, STX17, MROH2A, ARB2A, RBM6, COL23A1, KCND2, PRKDC, BANK1, LMOD1, PELI1, PTPRD, CUL9, VRK1, NMT1, BCAS3, MARCHF1, CNTLN, NCAM1, KIF1A, MLN, LRRTM4, MLF2, IP6K3, CCDC148, MON1B, TEF, MEIS1, STN1, PML, NOL4L, SP4, NDUFA12, MAP2K5, EEF1AKMT1, SHISA6, EBF3, DDHD1, ENPP6, FAM107B, GNA12, IGSF10, INPP5A, AFF3, FBXO11, GRM5, HKDC1, HTR1F, MAEL, MDGA1, CNTNAP5, DNAJC1, PCSK5, CHRM1, LCORL, CDH6, DNAJC24, ROBO2, TBL2, VAT1L, RAB40C, MAP3K4, ACBD4, EHHADH, PLCL1, DECR1, FBXL17, UGT1A8, ACTN3, DOC2A, ADAMTS18, DRC9, B3GLCT, GIN1, DLGAP2, B3GALT1, CNIH2, SHROOM4, ORAI2, GALNT2, PDE2A, MED20, KMT5A, CARMIL1, MTMR7, B3GAT2, SDK1, FAM184B, NEMP1, CDHR4, DIAPH3, SLC38A10, PCLO, TMEM106B, CACNA1D, PAM, GPC6, ONECUT1, EIF4E3, FCHSD2, PPP1R13B, AKT3, PDXDC1, HLA-G, NOTUM, PACS1, SNCA, FRMD4B, STAU1, CNTN5, TDRD1, NEGR1, DOK7, CCSER1, SYNGAP1, QSOX2, SORCS3, DLG2, SDR9C7, PPP3CA, DEFB118, RFTN2, PLEKHM2, NKAIN2, NUCB2, UIMC1, SCUBE2, WDR17, RASGEF1A, IHO1, BSN, SAMD5, BTN3A1, IP6K1, BCL7B, RC3H2, SIM1, ERBB4, FNIP2, DPYD, POGK, IP6K2, SLC6A4, SIL1, BMERB1, KLHDC8B, NPAS3, VEGFA, VWDE, TENM4, POU6F2, NTF3, EPHB1, DGKB, RREB1, RARB, DOCK3, CCDC92, GPR139, FURIN, CDH8, RGS6, AUTS2, RASD1, RBX1, BRINP3, LSAMP, PHF21A, RAB1B, ATP23, ASXL3, CTNNA1, AGBL1, GASK1A, FAT4, IMMP1L, LRGUK, PURG, PDE4B, CCDC178, HEXIM2, MED27, ARAP1, RAD51B, EP300, PRSS12, TLR4, GLIS3, SLC33A1, MAIP1, NLGN1, SEC23A, MMRN1, CTNNA3, H3-3A, PAX5, SPMIP2, LRP1B, PCGF6, RTN1, USP49, LAMA5, BEGAIN, NLGN4X, SYT14, PITPNM2, PEMT, CDC14B, ZNF407, PCDH1, KIAA0319L, ZNF536, LCTL, DDX18, PPIP5K2, SOX5, PDP1, ACP2, FBXL16, B3GAT1, KCNQ3, PHACTR1, KCNMB4, NEK11, SEMA3F, PRSS16, FNDC3A, EMCN, PC, RHOD, PLCH1, CNKSR2, TPH1, CFAP43, RELN, ADCK1, PYCR3, PAX6, KIF3B, ATL2, TSPAN15, ZCCHC4, CYP20A1, EXT1, LRPPRC, PACSIN1, SSH2, FAM120A, TOX, LRP1, RABGAP1, NRXN3, FGF12, OR11A1, LRFN5, CHCHD3, ELAVL2, RBFOX1, ADGRB3, NOX4, SALL1, COPS7A, ALAS2, NF1, LHFPL3, ANTKMT, MAGI2, PTPRS, CCAR2, TLCD3B, SORBS2, OXR1, INVS, FBXO21, NR3C2, P2RX3, ATP2C1, GABRA6, ADH4, ASXL1, APOE, HDAC9, RASGRP1, USF2, PRKRIP1, PDK3, DDX21, MMAB, COG5, FANCE, ICA1L, MYH15, BAZ2B, FOXN4, GABBR1, MRPS27, TEX29, PACRG, SEMA6D, NRG3, CTDP1, NCS1, ZBTB46, RORC, RPS10-NUDT3, SPI1, ZNF567, ADCY2, STOX1, MACIR, CACNG5, SORCS2, CHD7, LRMDA, SLC17A1, DCTN2, UBAP2L, C3orf70, DOCK4, GLO1, AJAP1, TAFA5, BSDC1, VGLL4, KCNQ5, OS9, PSMD14, KCNG3, CCDC186, MCRIP2, PPP2R2C, INSYN1, OR2J3, ARHGEF10L, USP47, MBP, TCF12, PPA2, GALP, AGBL4, ANKS1B, AVL9, NRXN1, ADGRL3, GRIA1, ATG7, LEMD2, RIMS3, ALKBH8, ANO10, FRS3, SCFD2, KLC1, PICALM, SPOCK1, NAALADL2, ZNF850, SYT16, PATJ, CLSTN2, RILPL1, CUTC, ZNF529, KNOP1, STOML1, DGKI, ASCC3, KDM4B, CAMK1D, SNX29, NREP, ABHD17C, DCC, IFNL3, KSR2, SPDEF, TMEM131, EPB41L4A, ANO6, FIBCD1, GTF2B, ILRUN, NRG1, OSBP2, STRBP, CCDC25, LUZP2, PCDH9, INHBE, ACACA, TENM2, CA10, TAF5L, SERGEF, RBM4, CDH13, DSCAML1, SBNO1, MAD1L1, ZNRF1, ZZZ3, WDR27, HMGA2, MAP2K1, ZDHHC24, AGBL2, WWOX, SGCE, EML4, ABCB9

Column: mmc2.xlsx-Gene-Gencode
Genes (1116): BSG, ALKBH8, PRDM15, RBM5, WDR17, MAPK3, ZDHHC24, LRRC4, PSMD14, PPP1R3A, TSPAN15, DAB1, HDX, ZNF71, SERGEF, COPZ1, OLFM1, U2AF2, FBXO21, ADGRB2, PIGQ, CLDN11, DDHD1, DSCAML1, UBE2W, UGT1A1, ARB2A, APOE, OR2B6, CCND3, RABGAP1, CNIH2, EPB41L4A, ILDR2, REC114, PDXDC1, CCDC71, UGT1A8, WWOX, MAP3K13, PITPNB, BEGAIN, SMDT1, BLTP3A, ATP2B2, ALAS2, TCF7L2, ZBTB46, DAXX, ANO6, CAMTA1, RREB1, KMT5A, SPTBN2, SDE2, LAMA5, BCAP29, SEZ6L2, HDAC9, OR2H1, BRD3, PRICKLE4, MMRN1, BTN2A2, ZNF580, CCDC92, PELI3, TRIM10, STAT6, IL5RA, ARAP3, CUTC, MED20, NLGN4X, NOL4L, PACSIN1, MISO1, LINGO4, PPP1R13B, PLCH1, FIBCD1, KDM4B, OR14J1, CD40, ARMC9, AFF3, SLC39A8, TOP6BL, SPRY4, IGSF9B, GLI1, WDR27, VEGFA, XRCC3, PRKG2, AGPS, USF2, ZNF865, PC, CIMIP1, RC3H2, PACS1, TYR, H3C8, ANO10, SYT14, ZNF260, RASGEF1A, TANC2, AJAP1, VPS54, ZNF841, EBF3, MED12L, SKAP1, CCDC178, FAM81A, TEX29, KCNMB4, SDK1, ELOC, PDZRN4, ENPP6, PRR3, TOMM40, ARHGEF7, ACBD4, LSR, SLC38A3, HTR1F, CTNNA3, RASD1, DCAF16, RPP21, VAT1L, CAMKV, DLG2, ASB3, USP4, EYA2, STIL, IL17D, DIS3L, AGBL1, KLC1, HHLA2, MARCHF1, TLL2, HFE, INHBE, CISH, LRP1, MLNR, ARHGAP15, ACP2, ACTL8, YIPF7, CCDC186, SCFD2, ACO2, CAMK4, GNPDA2, PPP1R9A, RBSN, MAP1B, DRC9, RIMS3, RASGEF1C, CNOT12, TERF1, NXPH4, C6orf118, NUDT3, TRPC7, MAD1L1, NOTUM, MST1R, ESCO2, RBX1, FRY, ELAVL2, NCR3, IMMP1L, BTRC, SH3PXD2A, NOX4, SPMIP2, TTC36, SCD, CCDC148, METRN, FYN, MST1, HRH1, HYAL1, SHROOM4, HIP1R, SCAND3, BANK1, PTBP2, TLR4, ASXL3, LARGE2, ANKRD44, SLC33A1, RPRD2, AGBL4, MTCH2, UIMC1, RPS10, CNKSR2, PRKN, LCORL, CANX, FAT4, KCTD10, QKI, AUTS2, OR4K17, UNC80, GALNT17, TMEM106B, ARHGAP10, ZWINT, SGCE, C1GALT1, PFKP, ASPSCR1, IFT57, GNL1, POLA1, NBEAL1, IFRD2, PEMT, AGAP2, VSTM2A, DEFB121, FBXO11, SBNO1, IGF1R, LAMB2, ZMYND8, H4C5, SLC13A5, PAFAH1B1, UQCC2, BIN3, MYH15, IQCF3, OR2B3, CAPZA2, DCC, CADM2, CUL9, COPS7A, HCK, GLIS3, EIF5A2, NDUFA13, NPC1L1, AMT, BAZ1B, DPP3, DGKB, MDGA2, SORL1, ATG7, TRIM27, C3orf70, EIF4E3, CD226, SDR9C7, NDST3, CMPK1, LPP, LEFTY1, ZFP14, LIN28B, ORAI2, SEC23A, LHFPL6, ZBTB9, VWDE, NPAS3, NUDCD3, PIK3C2A, KCND2, UNC5D, SLC6A4, SNRPC, MLXIPL, CKB, MDFIC, RFTN2, SLC35D1, ZKSCAN2, ANKS1B, PRKDC, CLSTN2, ZNRF1, PACRG, SEC16B, DDI2, DEFB118, GPAT4, RCN1, HOXB4, H1-4, BTN3A2, TANK, PYCR3, FES, ST13, CYB561D2, ATP5MJ, BORCS7, DECR1, KIF5A, H4C1, HAMP, CDH8, GIP, OR2W1, SYNGAP1, PHF21A, TRIM15, BTBD9, GNAT1, ASCC3, HAAO, RC3H1, STX17, H2AC6, RAB40C, MMAB, GABRB2, SYCE2, UBR5, CASD1, NRF1, CTDP1, ZCCHC4, TGFBI, AS3MT, ATP6V1G3, SUN1, ARRDC3, RPH3A, EYS, ZBTB3, ONECUT1, PEX16, C16orf78, SERPING1, ZNF143, ATP6V0A2, ZFHX4, MCCD1, ZNF521, ZNF184, VPS8, TAOK2, GLO1, H2BC5, ANTKMT, FPGT-TNNI3K, SORCS3, CA10, ANKS1A, NAALADL2, NPS, CBLN4, NAV1, TRAIP, NRSN1, PPP2R2C, FOXP2, RHOA, DUSP29, ZNF567, ADCY2, CPLX2, HAPSTR1, ARHGAP9, UGP2, TNC, PPP1R10, TET2, OGFOD2, MLN, FANCE, MRPS27, POM121L2, STOML1, TEX47, ABTB2, H4C3, NUCB2, FANCI, NTF3, MPHOSPH9, FREY1, IP6K3, PPIP5K2, KNOP1, NLRP4, OLFM4, PKP4, FGF14, XPO4, ATP23, OXR1, ZIC1, TAFA5, BAZ2B, AGBL2, DGKI, B3GLCT, KMT2E, UBA7, HGFAC, NEGR1, BAK1, PLEKHA7, NCS1, NKAIN2, CDHR4, LDB2, RELN, CCSER1, DCAKD, ADGRB3, FOXN4, SYN3, BCL11B, GSDMD, MAML1, MARK3, CD47, TEX44, DPYD, KANSL1L, NEK11, GABBR1, ELP4, DNAI4, RNF130, MSRA, MIA2, SCG3, CHST1, CYP20A1, ZFP64, CDH13, CTNNA1, UGGT2, PRIMA1, SORBS2, SULT1A1, NRG3, GUF1, ZNF616, CSMD1, RPE, ADRB1, MET, ZFP57, TM9SF4, NEK7, LRGUK, TGS1, CACNA1D, NF1, HTR4, HEMK1, LHX9, TACR2, BHLHE40, TAF5L, CD200R1L, CYP2D6, LSAMP, DIAPH3, GNAO1, MAPKAPK3, IQSEC3, ZAP70, LOXL1, EFNA5, INA, FAM120A, CTTNBP2, BEND7, PPP3CA, ADAMTS20, ZNF566, NECTIN2, MAEL, CYLC1, MIER1, BTN3A3, SLC38A10, CAVIN3, FURIN, TARS2, SLC22A6, BYSL, HAX1, BCL7B, OR11G2, PGC, MAP3K4, AGPAT4, UNC79, STK31, SAMD5, TENM4, KIZ, FHIT, POFUT1, TDRKH, GPR139, NTM, SSH2, IMMP2L, ITPR3, CTSF, HOXB6, GPX1, ANAPC4, TADA1, OSBP2, MLF2, FNBP4, LY75, ACBD3, STOX1, MYO16, TAF11, MOB4, DCDC1, STRBP, PHACTR1, SIM1, HSPD1, GRM5, MRPS21, ZIC4, MYL1, MCHR1, RSRC1, IP6K1, DLGAP2, TPH1, CALHM2, CCDC39, KAT2B, ZFP82, XRN2, PDCD11, CNNM2, BPTF, SETBP1, PITPNM2, ARHGEF25, LYN, BCL2L1, CARMIL1, XPNPEP3, VPS33B, NREP, ARAP1, PAX3, CELF1, WDR12, EXT1, CAB39L, NOL4, SORCS1, DEFB119, H3C4, RPL10A, NPTXR, NOVA1, PDZK1IP1, ITGBL1, FAM107B, FRS3, FOXP1, ZNF311, RPL22L1, LIN9, DDX18, APLNR, ARNT2, RAB1B, RBM6, CD200R1, BSDC1, HLA-A, ZFAND3, ATP2C1, MAN1A2, RDH16, ASB1, TMEM161B, SHISA6, KCNQ3, TMEM131, RBM4B, SFMBT2, FNIP2, MROH6, IGSF1, PCDH9, NBN, IPO11, KSR2, SAMD12, MYO1A, CSMD3, SEMA6D, IQCK, SCARA5, YPEL1, TCF4, CABLES2, SALL1, KIF2A, MLLT10, NOCT, TEAD3, INVS, CNTN5, KIF26B, CTDSP2, HBP1, DUSP6, STX6, TCTA, CAMK1D, NMT1, PLEKHM2, TBC1D21, ASTN2, BCAS3, TUBA1B, IPO9, COL16A1, RASSF1, C2CD2, PPA2, NOS1, MROH2A, FNDC3A, B4GALNT1, ADCK1, ZDHHC21, ABI2, LSM5, ABCB9, HM13, SSR1, CHD7, PRKAR2B, KCNMB2, NCAM1, EPHA7, C20orf203, KIF1A, ZNF432, THSD7B, DMXL2, EML4, COG5, B3GAT1, CCDC62, SNX29, C1orf53, KCNG3, METAP1, MAGI2, MTA3, LMOD1, SLC3A2, PCDH1, SLC68A1, GCDH, FAM184B, OS9, BSN, BPIFC, EP300, SNRK, GMPS, EGR2, AKT3, LCTL, ZNF784, GPRC5B, HMGA2, DNAJC24, H2AC8, CTNND1, GPC6, MAP2K5, VPS35L, ZNF322, NDUFA12, APOC1, CACNA2D2, ABRA, SNCA, CCDC87, CDK2AP1, OR11A1, ARHGAP21, SKIL, DOK7, MDH1, KAT6B, NT5M, ZNF529, C3orf62, TCP11, TMEM64, DOCK4, LEMD2, RFX3, FAM221A, NRXN3, TAPBP, ARHGEF10L, RILPL1, PRPF3, FHIP1A, PDE4B, DDX21, ZNF804A, ZNF853, PELI1, PCYT1B, TOX, RRN3, CYB561, ZNF790, MED27, SNX16, TOX3, CSNK1A1, IGSF10, ASB5, MAP3K9, CNTNAP5, SLCO3A1, FERMT2, QRICH1, METAP1D, TAFA4, OR2B2, PDK1, PLCD3, SCUBE2, NUCLEOLIN, CD276, GNAI2, BOLL, CCDC175, MTMR7, TENM2, UGT1A5, OR2J2, ERBB4, ICA1L, GABRA6, PURG, DCTN2, ALPK1, SHANK1, CCDC126, IFT88, UBE3B, MAPK8IP1, SLC27A5, ADRA2C, GATAD2A, MEGF11, SLC7A5, MARCHF7, HLA-B, LSMEM2, NAT8, ADGRL3, GMNC, BTBD7, ROBO2, STK24, BLTP1, ACSM3, TMEM33, CNTLN, CEP152, PAX6, MON1B, WDPCP, PCLO, DEFB123, DNPH1, NTAN1, RAB11FIP4, METTL26, MRPL11, LRFN5, FAM120B, IPO7, USP47, PSMC3, LUZP2, ILRUN, MDGA1, CCAR2, MACIR, RBM4, NFKBIL1, LDHD, TRIM39, ZNF407, SPOPL, POU6F2, MICA, PRDM1, RUNX1T1, WFIKKN1, SLC35F3, ABHD17C, DNAJC1, B3GNT7, B3GAT2, SLC16A7, PDK3, MYO1H, HOXB5, PAM, DOC2A, OR9Q1, SND1, SLC35B4, POLR3H, UHRF1, ADH4, QSOX2, HSPE1, TOB2, EPHB1, ERI2, EOGT, POGK, DNM1, R3HDM2, SIL1, NR3C2, ACACA, KIFC1, ADAMTS18, GTF2B, GOLGA6A, GASK1A, USP49, USP19, HNF4G, SPDEF, NR1H3, PDP1, SP4, EDARADD, COL23A1, PAX8, OR5V1, OAZ3, NRG1, FRMD4B, PICALM, ZNF324B, KCNIP4, CD302, TEF, ZNF664, NEMP1, PLCL1, TCF12, KCNQ5, SLC25A17, PCSK5, VGLL4, NMUR1, CCS, KLF7, CACNG5, NLGN1, SLC38A7, BBS2, NUP160, ATL2, HKDC1, NLRP9, H3-3A, PCDH10, HSPH1, RANGAP1, ASXL1, DEFB116, DNAJB4, FBXL13, ZNF461, TTC9C, RBBP8NL, ELF2, FCHSD2, UBE2Z, PBK, PRSS16, MCRIP2, SYCE1L, PDE2A, JMJD1C, FAM185A, EVI2B, CAMK2B, INPP5A, QRFP, SAAL1, POLG, H4C8, PHF5A, LHFPL3, GPX5, OR4N5, GFUS, MBP, DCAF1, CSGALNACT2, GRM3, COMMD7, APEH, IFT54, SEC11C, SPATA19, TRMT61A, IHO1, KCNG2, PRSS12, GPC5, TAL1, HLA-F, MOG, IL1RAP, FAM120AOS, PTPRD, EEF1AKMT1, COX8C, SGCZ, MAP2K1, NRXN1, ZNF446, C8orf58, VRK1, SHISAL2B, GRM7, SORCS2, KCNAB1, CDK4, KLF15, PCDHA1, TACR1, KLHDC8B, PCSK2, PEG10, ZBTB6, DELE1, IP6K2, MYBPC3, SAMD8, NKX6-3, SUPT20H, KIF3B, KIAA0319L, TEX10, PPP1R18, RTN1, CHRM1, ZC3H12B, DCAF4L1, WDR90, FBXL16, RASGRP1, EMCN, ADARB1, GNA12, PATJ, ACTG1, MEIS1, MAU2, PRKRIP1, PAX5, LRPPRC, DOK6, DDX27, TCTN2, ZZZ3, MSLN, RGS16, MTF2, TDRD1, LRRTM4, HOXB3, CABYR, DOCK3, IFNL3, ZC3H7B, SPATS2L, CDC14B, NFIB, RLBP1, H1-6, HEXIM1, OR2J3, SPOCK1, ZNF365, TAF5, LRRN4CL, IQCH, RBM14, RNF123, HS6ST3, KLHL1, LMBR1L, GHR, MVK, EPHX1, HLA-G, DDB2, C17orf58, BRINP3, PCGF6, SEMA3F, LRP1B, FBXL17, CORO1A, IQCF2, SPAG5, LRMDA, RWDD2A, BTN3A1, IRX1, TRIM31, NSRP1, STN1, ZBTB26, C3orf18, TPM3, KPNA2, GALP, RAPSN, CCDC25, HEXIM2, MR1, TTC39C, HOXB1, TIGD5, NCAPG, KLC2, FBXL4, INSYN1, SLC30A9, ADGRA1, METTL16, REEP3, AVL9, SLC39A13, GRIA1, PHF2, EEF1D, PRR16, HLA-DQA1, PRC1, NAB2, FXR1, GIN1, ZNF346, RHOD, STAU1, FLG, TSPAN5, STAC3, PML, EHHADH, DUS4L, SPI1, EBF2, GALNT2, LTAP1, DAG1, GPR22, RORC, UBAP2L, SLC17A1, NCOA5, CFAP43, DNAH10, IGF2BP1, P2RX3, DPCD, CHCHD3, RAD51B, MON1A, TBL2
